Paper: PMC10352595 (part 1 of 8)
Gene lists read by software from the paper's tables and supplementary files (Rummagene). Names were converted to human gene symbols, whatever the organism studied; row order is not kept.

Column: CTM2-13-e1310-s003.xlsx-Lung-gene
Caption: Supporting Information  Click here for additional data file
Genes (1146): SERPINE1 BMPR1A NFKBIA NAP1L3 DHCR24 DNAAF3 INSIG1 MORN3 FTH1 CPM S100A11 TTC29 TNFSF13B LAPTM5 TGFBI PACRG ADA TNFRSF14 CSTB NAMPT KRT8 SDSL KRT7 SLC39A8 EVI2A MT-ATP6 ANO10 AURKB TMEM120A PBX1 HMGA1 CYTIP AOC3 CCL20 GJA5 CDKN2AIP BCL6B GBP2 FGL2 HLA-DRB5 TCN2 STX11 UPP1 TFRC FABP7 CLEC12A MT-CO1 RASIP1 ANKRD66 RPS6 LYPD2 MTHFD2 SOX7 RHCE DUT BGN S100A2 GOT1 GYPA PAFAH1B3 VWF HMGCS1 FERMT3 ACP2 GASK1B TSTD1 LUM DNALI1 IL2RA WFDC2 RNF130 KIF2C VCAM1 CD2 FCER1A SPMIP6 PFKFB3 DYNLRB2 TIMP1 CDK1 BAIAP2 KLK10 BTG2 MAF RNASEH2A RGS13 TIMP3 ROBO4 FEZ1 RNF145 ZCCHC3 RUNX2 SLC7A7 NFKBIZ FOXP4 CD69 CCDC170 EVA1A PLBD1 SDS KLRD1 RNASE1 BATF3 C5AR1 TNFRSF12A RETN SDC1 BIRC5 KIF21A ZBP1 MMP9 E2F3 IGSF6 RGS21 PDIA4 HCK CYB5A IGFBP4 CREB5 POMC TRIM25 JAML MIF4GD AKAP12 THAP2 ICAM2 CFAP90 RNASEH2B GPC3 GRAP2 SPP1 GBP4 NUSAP1 RPLP1 PLAT CIMIP1 TFF3 ALOX5AP RPS27A SFTPC PEBP4 CD14 AREG FEN1 CD84 C22orf15 BHLHE40 PGK1 IFI6 ACTB TAMM41 RAMP1 PLA1A ITLN1 PON3 TYROBP RAMP2 CLIP2 AGR2 HIVEP2 RPL21 SLC4A11 KIF9 CFAP126 IFITM3 FAM81B CYTH3 CFL1 KLF5 NR4A2 TEX261 SOSTDC1 TENT5C EDN1 PSENEN MELK RAB25 C7 ID4 BPIFB1 H2AC6 SIRPB1 GTF3C6 TPSB2 REL H3-3B ASPM DDIT4 HYAL2 RPL36 CLDN18 PLAC8 CCL2 CAV1 CHI3L1 PLK1 MYZAP PARM1 SH3BP5 IL2RG MT-CO3 DIO3 S100A4 SPACA9 EFEMP1 CCND2 CCDC74A UBE2T CHP1 TMLHE TNFSF10 PCP4 RSAD2 SERPINB9 HNRNPAB SLC40A1 TYMP NDC80 COL6A3 ERRFI1 MCM5 KLF6 LILRB2 ZNF610 CENPM HSPG2 CTSV PRCP MNDA AQP4 MT1A CTSC RP2 HPGD JUN RPL15 RNF2 CTSB GK IQGAP2 SAMSN1 C1QB NEXN S100B IRF8 DUSP4 CSF3 MAL2 VPREB3 MT2A BMP1 ISG15 MS4A8 CXCL2 OAS1 FXYD3 RSPH1 SLC34A2 OLR1 TGFBR1 FAM167B MYO6 TMEM176B RGS5 TMSB4X TPST2 PPM1N COTL1 CALCRL SHC1 ABRACL SAT1 SFTA2 ZDHHC19 MUC12 CD79B FPR3 MTUS1 CCDC146 C12orf75 STEAP4 DOCK4 TBC1D4 IL1RN ELN NKG7 DOP1B BCAM OLFML2B SCD PIERCE1 PCTP DEFA3 IER3 DCN ADCY7 FUCA1 ID1 RPL13 CTSZ RNASE6 C2 CXCL10 MS4A7 FCGBP RPS3 CKS2 CYP20A1 SDC4 CXCL3 CCL4 ANXA13 HMGB2 CD163 LCP1 SRGN EBNA1BP2 CAPSL ATP1B1 CCL17 PRC1 CIB1 CLEC2B LRTOMT RHNO1 SFTPB ELF3 NKX2-1 CXCL14 TEKT1 LDLRAD1 CRADD CDH5 RRAD PI4K2A MGP HBA2 ATF5 LENG1 CALR TMTC3 RGS12 UGCG CD1D NCOA6 SIRPG STC1 IGFBP2 MFSD12 SPTBN1 LSS BTAF1 GYPE CXCL17 RFX2 CD300A COL5A1 HEMGN ODC1 TPT1 RPL31 SERPINB2 ACSL5 LRRK2 SYNE1 CEBPB PDCL3 SERPINF1 FAM216B KCNA5 SLCO2B1 HPGDS CCL11 LPGAT1 SULF1 CD163L1 TACSTD2 KRT19 MT-ND1 CEACAM1 DNAJB1 TMEM176A SFXN1 ID3 ANXA11 CXCR4 LIMS2 ACOT7 CTSG ZNF503 IER2 MFN2 ADH1B ZNF704 PCNT SLC4A1 MAP3K7CL MUC1 IL10 C1orf116 HLA-DRA APOC1 TPM1 HP GOLM1 CXCL8 GZMA POLR1F LYVE1 ACKR1 G6PC3 LST1 G0S2 LURAP1L ADIRF IL17B F3 ANAPC7 COL4A1 PDZK1IP1 CCL22 ITGB2 FILIP1 SNAI1 SPARC RPS15 APOE CLDN5 MAGI3 CST3 UBXN11 PCLAF MMP12 H4C3 JAM2 DUSP22 C2CD4B LAPTM4B PDGFB ACSS3 ANGPTL4 CD34 DNAJB11 PLAUR ITM2A CD53 SIRAL1 AGER CLEC16A ZFP36 MVB12A TMEM190 CDKN1C CTSL LRRC49 DRC8 CCR7 RARRES1 HBG1 HBM SCGB1A1 IFIT3 ATP11A NPR3 CSF2RA PTGER2 CCDC57 ZEB1 SLC39A3 PIM2 HOGA1 CDYL PPA1 TCL1A SOD2 PRKCB SCGB2A1 SEC23A MROH8 LILRB5 GPIHBP1 S100P CLDN3 CR1 RBM47 KDR MS4A6A HSPA1B PHLDA1 SERPINA11 DNAAF1 CCL15 NARS2 NBR1 ORC2 FOLR2 DRC9 GLRX IPMK GPNMB PIMREG S100A12 CCL3L3 CETN2 UBE2C MT1E DNAI7 RHAG IRX3 TCF21 SPR CDKN3 AADAC KLRB1 CTSD RAMP3 MORN2 KLF4 ADM5 GPR183 SYNGR2 SLC11A1 CSF3R RPL7 IL4I1 ANKRD37 MRC1 SAMHD1 PFN1 GNG2 COL1A1 MT-ND4 AHCYL2 CFAP144 RGL4 PIAS3 RGS16 TM4SF1 WIF1 CDHR3 KIF22 PIK3CB SLC6A6 DUSP11 NEO1 HLA-DQB2 CD80 MPHOSPH6 WIPF1 MMP7 HLA-DRB1 LPCAT2 FGD4 GRP LGALS12 TEK FBLN1 LIPA DNASE1L3 CD164L2 ESAM LRRC25 BTK HLA-DQB1 HSPH1 TASL CMBL CX3CL1 MMP19 RHOB EHD1 CXCL11 INHBA RAD9A NUF2 C3 H4C8 SNX10 OASL TCIM LDLR SFTPA1 CD1C FPR1 FOSB SELE HBD PRDX2 BATF EPHA4 CRY2 CAVIN1 KCNK6 LTB ARL6IP1 EPDR1 PPP1R14A IFIT2 PLA2G2A P3H2 VCAN KRT17 IDH2 TNFRSF1B ZBTB16 RPS18 DUSP1 CD3D KIF20A PID1 MT1G CFP CLIC2 SELENBP1 HMOX1 C7orf57 ARHGDIB SYNGR1 S100A9 PRTN3 FSTL3 ZWINT TPD52 SLAMF8 SLC31A2 HSPA6 TEKT2 CXCL12 CIMAP3 IGFBP7 UBE2F MYC RGS2 AGR3 C5 NDUFA12 RASGRP2 MPEG1 PIM3 CLDN4 CXCL13 LAMC2 CLC IDI1 C3AR1 PF4 RGCC KPNA2 LTBP1 GIMAP6 B3GNT5 ANKH PLK2 PTGS2 CHI3L2 UCP2 RND1 LRG1 OGFRL1 MFSD2A C1QA MGST1 GNG11 CD7 TK1 SAA1 HOOK3 PTPRJ MSMO1 BLVRB CCL8 PEG10 CD74 HIGD1B ACBD3 SBF2 MBNL1 LYPLA1 FABP6 ADM HCST SLPI METTL5 FOS ENPP2 TMC5 LYZ C11orf97 APOBEC3A GAPDH CST7 FCGR1A TBXAS1 VNN2 CSTA STK33 SOX18 BIRC3 CRELD2 RCAN1 EPS8L2 RTKN2 MS4A1 RGS11 ASPN HTATIP2 DMBT1 NUDT4 GPATCH2 FADS2 CEBPD AIF1 POLR3K ERBB3 FAM178B EGR1 CES1 GJA4 CFTR BIK ERLN SERPINA12 H1-2 CD109 NPL CFAP300 C16orf89 CPPED1 SLC2A1 VMO1 DSE FLT1 CCNB2 A2M CD79A CTSH CCL4L2 THBS1 CLDN7 CTNNAL1 PRDM1 RGS3 RIIAD1 RPL34 CFI IFT22 IGFBP5 SEMA4B MYH11 HLA-DPB1 DPCD GJA1 CXCL1 VIM ABCA3 ADGRF5 RRAGD HLA-DMB NDNF RSPH9 MYO1B NUCB2 AXL PIK3AP1 SLC6A14 TOP2A CREM DKK3 RRM2 CD300E NFE2 MPO HAMP APLNR HCLS1 SFTPD PPP1R15A OPN3 AGPAT2 POSTN CLIC6 C1orf54 PTP4A1 TUBA4A CORO1A MX1 FCER1G DUSP21 LSP1 HHIP CRYAB COL4A2 CD93 ACTA2 NRGN CDCA7 TMEM45B CD40 GCA CLDN6 LYST UBL4A GMFG CD37 NME1 LRIG2 CBX2 NOPCHAP1 AHSP TSPAN1 GRB2 PECAM1 ZNF584 PAPSS2 TPPP3 MT-CYB CCL21 ACSS2 PGD IFI27 KLF2 RPS27 SLAMF7 CD9 C1orf162 PDE4B LPL CAPG RPS29 MX2 IGFBP3 RPS19 DEPP1 FAM47E HLA-DQA2 ALOX5 CKB TMEM88 RASD1 SFTPA2 LGALS1 LPAR1 CCN2 CA3 LGALS2 DUSP6 OTULINL FABP5 RAD51 GPRC5C FASN LPCAT1 ADA2 FCN1 FOLR1 LMO7 PGC PKIB CLEC7A LEPR RUVBL1 MYL9 IL1R2 CTSW ROPN1L TOMM34 FTL EMP2 PALLD NDRG1 SRSF8 PRSS57 DUSP2 AXIN2 S100A8 CP TTC12 PCDH18 TMSB10 RPL37A SACK1D HMGN3 SPRY2 MT-CO2 CPVL ST6GALNAC1 CD83 GZMB SCGB3A1 SELL PTGDS FBXO5 PAAF1 HOATZ LMNA CD68 SLC2A5 IL32 RXRA PLIN2 HLA-DQA1 HBG2 HSD11B1 TSPAN19 SLC2A3 PHLDA2 HECW2 CPAMD8 H2BC15 CKLF CDH1 ASGR2 ACSL1 MMP24OS CMIP ASAP2 POLR3G TNFSF12 EPAS1 PLTP SGK1 CLEC10A RPA3 CABLES1 FPR2 CMTM5 HBEGF RNASE11 SCARA3 STAB1 MS4A3 CENPU HRH1 MED24 SOCS3 SLC38A7 CTSS NUP37 ALPL SLCO4A1 CSF2RB PERP DGKE EPCAM TNFAIP6 PLB1 IL1B CCDC78 NSMF GSDMD NEGR1 CLDN9 CD52 MMP1 LGALS3 CSF1R ANXA1 COL1A2 CNPY4 HMGB1 C1QC SH3BGRL3 TDO2 CDC20 RPL10 CKS1B CALHM6 SMAD5 TANC1 FUBP1 GP9 IRS2 GSTA4 CCL3 MXD1 NR4A3 H2AZ1 IGLL1 FCGR3A SLC16A10 CFAP276 EBI3 CTLA4 JPT1 ATXN7L3 CXCL16 HBA1 BCL2A1 SVOPL ATP1A1 ABCA8 CLU PTN PLN CNN1 CD1A TIGIT COL3A1 LMO4 TIPARP THEMIS2 KCNK5 AQP1 COL5A2 PADI4 SEC11C ZNF331 KITLG OMG MCAM C21orf58 HSBP1L1 LXN MADCAM1 CHCHD10 COXFA4L3 SLC25A20 STMN1 CCL14 RPL27A ALAS2 MTRR NECAP1 SPI1 ARHGAP11A LCN2 WDR54 RASSF4 HLA-DPA1 CIMAP1B IRX2 HBB IDO1 CFAP77 CYP2B6 B3GNT8 PRR29 EFNA1 LAMB1 CAPS SF3A3 SMIM22 MID1IP1 SLC44A4 B4GALT1 PILRA JUND LTBP4 TGM2 C6orf118 FCGR2A MMRN1 MORN5 RPS14 SNCA ITIH5 ARL5B B2M HLA-DMA COXFA4L2 AURKA CD86 NR4A1 PTTG1 FAM162B AKR1C3 KRT18 RPSA2 RPL13A APBB3 THBD ATF3 FAM110C F13A1 CLEC5A MS4A4A HCAR2 LCK PCOLCE CAVIN2 ITGB6 APAF1 LRP1 HCAR3 PLVAP FRY HSPA1A SERPINA1 MLF1 HSD17B14 ATL1 OSCP1 SCNN1A NOTCH4 TC2N IL6 SRPX CCDC80 FLT4 TAGLN PCNA NCOA7 RPL32 NAPSA IKBKB DEFA4 PIR SNX9 FCGR2B TUBA1B TMEM86B ZDHHC13 CRLF1 VSIG4 LAMP3 SCGB3A2 RAPGEF1 SERF2 CENPW IL18R1 FGFR2 RGS1 PRSS8 PSTPIP1 ISG20 MYLK ARHGEF39 RNASE2 CLIC3 MARCO CPEB4 IL6R AJUBA RNASET2 HES1 PLEK MCEMP1 UPK3B CRABP2 WARS1 FMO2 OSM CLEC2D NFKBID CDCA8 GYPB

Column: CTM2-13-e1310-s003.xlsx-Lung-gene_1
Caption: Supporting Information  Click here for additional data file
Genes (1119): P3H2 CTSV CTSW KLK10 SBF2 CCND2 PRKCB SCD COTL1 MGP MCEMP1 SCNN1A ACBD3 LDLRAD1 APLNR CST3 GIMAP6 HCAR3 EGR1 H3-3B IDI1 CD53 ARL5B GAPDH MS4A6A C11orf97 CIB1 MYL9 STK33 LRG1 AURKB JUN SYNGR2 MT1G IL6 TMEM88 ERLN SLC2A1 MNDA TACSTD2 LMO7 CYB5A SRPX MS4A7 ESAM RGS2 RRAD BATF GPC3 LPCAT2 CD9 GRP TSPAN1 ISG20 RPL37A RRM2 CFAP90 ZWINT MORN3 SLC4A1 S100A4 HBD CLDN18 HP H4C8 SLC7A7 MROH8 RNF2 BTG2 FOLR1 PPA1 MORN5 TMEM120A PFN1 SELL ZNF584 CA3 PILRA UBXN11 ZFP36 JPT1 HLA-DRB5 FAM47E CD1A RGCC PTN ZCCHC3 DRC8 CDCA7 IGFBP4 S100A8 RGS1 PDGFB SFTPC SCGB3A1 RNASET2 RPL31 CALR CMTM5 RAMP1 IRS2 ZNF503 FUCA1 C12orf75 HCAR2 SNAI1 NCOA6 CCL20 RAPGEF1 LAMB1 CX3CL1 PPP1R15A KCNK5 LGALS2 FABP7 NME1 VPREB3 NDC80 MX1 CLDN5 PDE4B MMP1 RNASE1 IKBKB EMP2 MMP9 ZNF331 CHP1 RASIP1 CHCHD10 MYH11 COXFA4L3 CXCL14 AQP4 H2AZ1 CTSS CIMAP1B GPRC5C MXD1 H1-2 NEO1 KIF21A KDR LSS TK1 IFIT2 WIPF1 IL1R2 SRGN CDKN1C CD83 IRX2 TMTC3 CCDC74A SLC6A6 SLC2A5 GPIHBP1 DNALI1 CXCL16 IPMK FCGR2B CMIP ATF5 RPS14 IFITM3 VCAN TDO2 HECW2 SDS MT2A TANC1 CXCL13 SELE CPAMD8 SERPINA1 TTC12 CLIC3 RHNO1 LCK IQGAP2 ERRFI1 GSTA4 NEXN KLRD1 C5 NAPSA SPI1 OLFML2B NAMPT TEX261 FAM162B CFTR CEACAM1 TENT5C NPL SLPI LMO4 TCF21 ID3 PIK3CB CD74 GZMA SPP1 CKS2 RPL13A SMAD5 GPNMB PHLDA2 C1orf116 CTSZ ANKRD37 MS4A1 SFTPB HSD17B14 PHLDA1 PON3 CFAP126 PRC1 LUM IL18R1 ITGB6 S100B SNX9 SCGB1A1 FOLR2 FTH1 IL4I1 IGFBP7 SLC16A10 DUSP2 SHC1 SLC2A3 EPDR1 ROPN1L RPA3 CALHM6 ARHGAP11A MPEG1 CST7 IL2RG POSTN E2F3 OPN3 TGFBI DNAJB1 KRT18 CD52 KRT17 AGPAT2 CAPS FCGR2A HLA-DMA CTSB TCL1A GASK1B SPACA9 BIRC5 SLC39A3 FGD4 NUDT4 HES1 ADM5 SLC44A4 ACOT7 VMO1 BGN FOXP4 RPS3 CD1D ANKH BMP1 VWF FSTL3 CD84 KIF9 HLA-DPB1 CSF3R TAMM41 FILIP1 MGST1 CLIC2 DHCR24 CD300E KCNK6 DYNLRB2 HBA1 LXN PTP4A1 HMGCS1 RPS6 DEFA4 FERMT3 FXYD3 F13A1 TYMP MVB12A TPPP3 FOS DUSP6 MORN2 PF4 HAMP GSDMD C22orf15 PIERCE1 NFKBID IL32 RPL15 ATP1A1 PPP1R14A SOD2 HMGB2 GYPE MT-ND4 IL1RN C16orf89 LPCAT1 SDC1 TEKT2 MCM5 CKB HYAL2 ATP1B1 PERP HLA-DQB1 CENPU RPL13 SAMHD1 F3 HCST EVI2A INSIG1 C3AR1 MS4A3 CCL8 HSPA1A CRABP2 TNFAIP6 MYO1B COL5A2 FABP6 CFI NR4A2 ITLN1 CCN2 SEC23A RGS5 CSTB COL3A1 CCL2 ACKR1 HNRNPAB CD34 FRY APOE C2 CDH1 BCL2A1 CKLF KLRB1 RASSF4 CSF2RA SRSF8 HCK FBXO5 CETN2 BCL6B SF3A3 VSIG4 VNN2 RPL32 NFKBIA CD79B CCL3L3 PAAF1 S100P BCAM TOMM34 BIK MPHOSPH6 NEGR1 RGL4 C2CD4B MAP3K7CL ROBO4 NBR1 PCDH18 CALCRL CLIC6 IL2RA LPAR1 EPHA4 MS4A8 GJA5 WIF1 MMP24OS PALLD KRT8 PCTP CFAP276 CTNNAL1 GYPA CXCL10 CCL4L2 CD3D AGR2 CD86 HRH1 CAPG CD163 TCN2 RAB25 MAGI3 UCP2 LILRB5 TIGIT B2M KITLG SLC38A7 CLEC10A S100A12 STC1 ATP11A CTSL NDNF PPM1N COL1A1 CCL3 SLC25A20 MMP19 TASL HLA-DRA ISG15 FBLN1 CTSC DCN CD109 TEKT1 SLAMF8 CXCL1 SIRPG ABCA3 AADAC PIK3AP1 TCIM LPGAT1 CLEC7A AKAP12 RPL27A ORC2 RNASEH2B C3 FUBP1 MARCO RAMP3 HSD11B1 PLN DSE GJA4 CSF1R ASPN RHAG IRX3 JAM2 RPL21 HBA2 ZDHHC13 RXRA NUP37 FAM110C COXFA4L2 OSM PSENEN CXCL2 RIIAD1 APOBEC3A PI4K2A ICAM2 CFP TOP2A VCAM1 LILRB2 IL1B SERF2 PDIA4 PLK2 HSBP1L1 CCL21 TFRC ITM2A MMP7 MT-CO2 GJA1 DEPP1 PIM2 CDC20 TUBA4A PEBP4 CTSH PSTPIP1 COL4A2 GPATCH2 C1orf162 TYROBP FTL CCDC57 G0S2 TMSB10 ZDHHC19 PAFAH1B3 POMC ACSL5 LST1 WFDC2 MFSD12 IL6R ASAP2 RPL7 MFN2 SOCS3 NUSAP1 CLDN4 FAM81B CD69 AURKA SNCA ACSS3 SLCO4A1 FABP5 HBB RNF145 CORO1A LTBP1 CCDC146 SVOPL IGLL1 MID1IP1 CPM CCR7 HCLS1 AJUBA KIF22 RAMP2 CMBL UBE2T GYPB CLDN7 SLC40A1 DIO3 HOATZ SPMIP6 RCAN1 RNF130 HIGD1B ITGB2 MBNL1 NCOA7 HSPA6 SACK1D EPS8L2 VIM NFKBIZ FEZ1 IFI6 MSMO1 GTF3C6 SFTPA1 PID1 CSTA PLK1 SGK1 CLDN6 DOP1B SAT1 CFAP144 PLB1 ASPM SEMA4B THEMIS2 LYZ POLR3K SLC11A1 MS4A4A CXCL3 HSPG2 MYLK ALOX5AP SPR CIMAP3 COL5A1 CTLA4 CP TMEM45B IGFBP2 CABLES1 FCGR1A S100A11 LPL ANXA1 CSF2RB PRSS57 CD164L2 MT-CYB GBP4 CCL11 CNPY4 CFL1 CLU CD37 IFIT3 CAVIN2 CRY2 C1orf54 PDZK1IP1 AKR1C3 LCP1 MMP12 KIF2C ZBTB16 RETN EPAS1 CFAP300 IFT22 BMPR1A PBX1 CCDC78 CDHR3 BTAF1 CLEC2B AIF1 LRRC25 PTGS2 CHI3L2 TFF3 MCAM C7 ODC1 FOSB BATF3 UPK3B KIF20A LENG1 TGFBR1 ADGRF5 KLF2 ELF3 HBEGF C1QA COL1A2 LAPTM4B EHD1 RAD9A LYPD2 MLF1 TNFRSF14 ARHGDIB LTB AOC3 ERBB3 ACTB OASL PIAS3 TNFRSF12A STAB1 DMBT1 MELK MFSD2A APBB3 AGR3 TPT1 CCNB2 DGKE LAMP3 CDKN3 BLVRB KRT7 HBG2 SLAMF7 PTPRJ S100A2 PRCP IL10 STEAP4 CRLF1 ADCY7 SH3BGRL3 SH3BP5 COL4A1 NPR3 RPSA2 DNAAF3 RPS29 NR4A3 CYP20A1 RPS18 HOOK3 BTK HSPH1 RPL10 PLAC8 CKS1B FGFR2 WDR54 PARM1 TGM2 RFX2 PTGER2 CEBPD C1QB FAM178B CXCR4 NARS2 LDLR TPST2 CLEC16A EBNA1BP2 ANGPTL4 CLDN3 GNG2 CD93 OSCP1 GP9 RHOB EFNA1 HMGB1 CBX2 GOT1 CREB5 CD1C S100A9 POLR1F JUND ADIRF FAM216B TMEM190 KRT19 NKX2-1 CDYL GPR183 PCNA HPGD DUT RPS19 GLRX B4GALT1 DDIT4 B3GNT8 BPIFB1 PLA2G2A GK BHLHE40 RPS15 TMLHE CD14 DNAAF1 TSTD1 STMN1 MT-ATP6 RP2 CD2 PLEK EPCAM HIVEP2 SCGB3A2 CXCL17 GRB2 LMNA SAMSN1 RNASE2 OMG C5AR1 A2M CCL4 CPEB4 SAA1 CLC SYNE1 PRR29 CAVIN1 NR4A1 NDUFA12 IDH2 LGALS1 SDSL TBC1D4 FAM167B IDO1 TMEM176B ASGR2 ACTA2 CD68 FCER1G CPVL CDH5 PRSS8 UBE2F LAMC2 MADCAM1 ACP2 HBG1 C21orf58 MX2 TIMP3 SERPINF1 RSPH9 AHCYL2 IGFBP3 CTSD RUVBL1 HLA-DQA2 KPNA2 ADH1B SLCO2B1 BIRC3 UGCG RPLP1 RRAGD FGL2 SERPINE1 LRTOMT TPSB2 CRYAB RND1 LRIG2 DNAI7 SCGB2A1 TIMP1 ID1 IER3 MT1A AGER SFTPD NRGN ITIH5 WARS1 PRTN3 CENPM DUSP1 TAGLN PLAT RPL34 NFE2 TPD52 MRC1 COL6A3 FPR1 CD163L1 EFEMP1 SULF1 CCL17 DOCK4 SOX7 CXCL8 FMO2 AXL ALPL FCGBP HHIP CD40 ST6GALNAC1 GBP2 FEN1 OTULINL CD7 IGSF6 CFAP77 RNASEH2A PLTP PTTG1 HLA-DRB1 CENPW MT1E FCER1A THAP2 PRDM1 MUC1 AREG TNFSF13B RNASE6 PIR G6PC3 AQP1 CEBPB LSP1 AXIN2 SLC34A2 SCARA3 EBI3 SYNGR1 ZNF610 KLF6 SDC4 PADI4 ANO10 H4C3 NSMF TC2N MYZAP UBL4A PLAUR RSAD2 CDCA8 SPTBN1 RTKN2 PGK1 GZMB OAS1 SNX10 NUF2 THBS1 DKK3 HTATIP2 SFXN1 PEG10 HPGDS APOC1 KLF4 METTL5 PKIB ENPP2 MT-CO3 APAF1 B3GNT5 PECAM1 LURAP1L SLC6A14 CDK1 HLA-DPA1 LCN2 TTC29 ZNF704 PIM3 LYVE1 LGALS3 IRF8 PLBD1 THBD KLF5 IFI27 CR1 RPS27 TRIM25 TPM1 TMEM176A LRRC49 CCDC170 NECAP1 C7orf57 NKG7 CNN1 SERPINB2 CAV1 FLT4 MT-CO1 MTRR ADA ABRACL DPCD MYC TSPAN19 RPL36 CHI3L1 MAF TNFRSF1B RASD1 PCP4 RASGRP2 MIF4GD STX11 HMGA1 CAPSL MTUS1 REL RUNX2 LRRK2 CRELD2 MYO6 SFTPA2 SPRY2 SERPINB9 ANKRD66 OLR1 PACRG SMIM22 GNG11 TEK NOPCHAP1 ARHGEF39 ATL1 FADS2 PCLAF H2BC15 RARRES1 ABCA8 DUSP4 DNASE1L3 ARL6IP1 ZEB1 MMRN1 SIRAL1 MED24 TM4SF1 HMGN3 JAML H2AC6 HMOX1 MAL2 OGFRL1 SELENBP1 RSPH1 EDN1 ALOX5 CCDC80 TIPARP RPS27A RGS3 ELN FCN1 PAPSS2 RHCE UPP1 PLA1A FCGR3A SEC11C CLEC2D GOLM1 MT-ND1 GRAP2 HSPA1B RGS16 RBM47 LYST HLA-DQB2 TMSB4X CLDN9 MTHFD2 TBXAS1 SOX18 HLA-DQA1 SFTA2 CCL15 DEFA3 CSF3 FLT1 CD80 NUCB2 LTBP4 FPR2 EVA1A LAPTM5 IER2 CD79A CPPED1 PGC TMEM86B ACSS2 ANAPC7 CXCL12 PRDX2 PCNT PIMREG TMC5 CRADD TNFSF10 ATXN7L3 CCL22 ZBP1 SLC31A2 SPARC PTGDS NOTCH4 CES1 PLVAP TNFSF12 SLC39A8 CDKN2AIP PGD RAD51 PCOLCE HLA-DMB CTSG CLIP2 HBM C6orf118 UBE2C FPR3 FASN ALAS2 ID4 DRC9 CIMIP1 ATF3 GMFG CYP2B6 ACSL1 GCA LIPA INHBA CYTIP MPO LEPR ADM SIRPB1 CD300A PLIN2 NDRG1 PFKFB3 LIMS2 CREM HEMGN CLEC5A PDCL3 TUBA1B BAIAP2 AHSP IGFBP5 IL17B C1QC SOSTDC1

Column: CTM2-13-e1310-s003.xlsx-Thyroid-gene_1
Caption: Supporting Information  Click here for additional data file
Genes (1196): VNN2 DNAJB1 IGF1 SCG3 IRF8 MT-ATP6 NEK9 DUSP23 FAM241A MID1IP1 LGMN EMP3 PFKFB3 VWCE ANPEP FOLR2 LGALS3 G0S2 LGALS1 LRP1 HPGDS THY1 ITM2A CYP1B1 LRBA HLA-DPA1 SLITRK6 SVEP1 ADAMTS9 KCNK6 CD3G ASPM ABI3 TBC1D2 TMEM119 SHANK3 SCGB2A1 CIC SPON2 TUBA1A SIAH2 LRRN3 HTRA3 KRT5 ACP5 SLCO2A1 RPS3A ARFGEF1 CDK1 SNCA CSNK1G1 HBG2 LMNB1 MT-CO2 PLXND1 CHL1 LUM JAM2 FTH1 PDE4A CDKN3 IGSF10 RNF224 RGS1 MT1X NUSAP1 PVALB ADAM28 ICOS TROAP ARL6IP1 SOCS3 TNFSF10 SPRY2 COL5A1 HSPG2 HBZ PI15 CPVL JPT1 SPIB COL6A2 SLC1A4 LCN2 CA2 COL8A2 CKAP2 ZFP36 CRISPLD1 NHERF2 C1QC PTGER4 GPR18 CCNB2 SLC25A19 NMU MT-CO3 RGCC CCNE2 TIE1 PRKAR2B TXN KLRD1 NEDD9 CNKSR3 TK1 MPO BTLA MYO7B MAP2K3 IGF2 AURKA SBSPON CCDC88C C1QB CASQ2 LRRC17 NNMT IL4I1 ACTN1 CD3E TIGIT EGR1 VDR CDH5 ALAS2 GAS1 SLCO2B1 CD93 MROH8 CLEC7A TNFRSF12A KLF6 TMSB15A PLAC8 CXCR5 PASK HCAR2 PTGDS RPL34 CR1 CD69 SPARC FBN1 RACGAP1 XAF1 NUAK1 ALOX5 F13A1 COLEC12 COXFA4L3 GASK1B CD34 CSF3R DPT COL14A1 CCL21 IL18RAP SGCE LTBP4 CSTA PODXL UBE2T RPL7 DIAPH3 DUT ETS1 FABP5 IL1B ARHGDIB IFI16 APLNR MYL4 IGFBP4 ADGRG6 ADAP2 DLGAP5 HLA-DMB IRF5 CST3 TFF3 MAP3K8 OGFRL1 DCLRE1B CD53 SERPINA1 BCHE LAPTM5 SLC18A2 ARID5B S100A10 CETP OGN ZFHX3 SELE TPX2 COL3A1 CLIC5 UBB SLC25A37 CDC20 CLEC2D FGFR1 NCF1 KLF2 SULF1 PMAIP1 GREM1 TIMP1 SYNGR1 LSP1 CXCR4 HYCC1 CLDN5 THBS1 TACSTD2 PTGS2 RPS19 MT-CYB S100B CD48 TM4SF18 RARRES2 B3GNT5 PSMB9 CFD CAPN6 ACSL6 CENPF ESCO2 BIRC3 XCL1 CX3CL1 TNFAIP3 GPRIN3 C1orf54 MMRN1 PELI1 NID1 HLA-DRB1 C5AR1 TFPI2 HMGB3 PI16 S100A12 C7 TTK SEMA3A HSPA1A FFAR2 CLEC5A AGR3 SGO1 ANGPT2 CD14 HBG1 PXDN EGFL6 CCL5 RPS6 HLA-DQA1 PTAFR INHBA ACOT7 NRK OMD EMCN PLBD1 CPOX PSMB8 GNG11 NTNG1 GPC3 TPSAB1 ACTA2 CTSG TCF4 FOS TSHZ2 COL1A2 HBB ZC3H7A PRSS23 CIPC NCR3 NR4A2 CHGA AURKB ENPP5 EVI2B ACTB PAICS EFNA5 IFIT1 THBS2 MRC1 CLEC4C IFI6 CCL3 CD96 MEOX2 C21orf58 ZNF583 FXYD6 SPTA1 PTPRC CALCA EBI3 MT1F SCML4 INSIG1 RERGL HLA-C CXCL8 NR4A1 ACKR1 LHFPL6 DLX1 SRGN FNTA ENPEP SLAMF1 RAMP2 PLA1A RNASE1 GINS2 ZBTB16 PLIN1 SEMA3G RAMP3 RASSF3 KL MT1G TMSB4X MYBPC2 TPSB2 ADGRG3 CD2 VCAM1 FEZ1 RUNX1 NDRG1 CXCR2 LY96 RFC3 LILRA5 HSPA6 MPEG1 TYMS MGLL MLYCD TAP1 AQP1 DCN TPM2 ADGRE5 VSIG4 EXOSC5 TIPE1 LRG1 CD7 APOBEC3G SRP9 STAB1 ADAMTS2 CSF2 ADIRF FADS2 NTRK3 CCRL2 ANKRD22 APOLD1 CCL8 ZCCHC12 CH25H APOD GATA2 CD163 BPI CXCR3 FCGR3B SELP MAD2L1 TLR2 ADAMTS4 SOSTDC1 CCR7 INSR CRABP1 VSTM4 NUF2 FAM178B PLAUR FSCN1 CCL4L2 FLNA C3 RPL13 P2RY14 IL33R GNA15 LPL RPLP1 MXD3 PLTP NIBAN3 SLC16A10 ADD2 HSPA1B PTPN2 CHI3L2 LAPTM4B ACTG2 HMGB1 PLN GZMB OSM BST2 TOP2A PLAGL1 SIGLEC10 RCN3 AQP9 THEMIS TMEM100 RAPGEF5 CAV1 CDCA8 RBP4 CD37 LTBP1 NOTCH4 CENPM ACKR3 CXCL14 TAMALIN TMEFF2 SCT UCHL1 ZNF331 FPR1 LILRB4 AGT TGFBI PROK2 GSN IL32 XCL2 C3AR1 C1R SCARA5 AIDA FXYD5 SPTB PROCR FGR F10 MYLK SIRPG C1QTNF2 FCAR NCOA7 CLEC10A MT-ND4 GAPDH PTTG1 GIMAP7 VCAN C11orf96 GPD1 COX7A1 MTFP1 SEMA5A INPP5D GPR35 BGN TCL1A MAST4 NRP1 EMILIN1 OLFM1 CKS1B CLEC4D PCNA IL33 TRAT1 GAS6 GPX3 RASSF5 HJURP PBK TNFSF13B SOD2 ABCA8 CLEC2B CCN1 PALMD RNASE6 BHLHE40 CCL3L3 MYB CHI3L1 LAMA4 LCK LAIR2 PTGIR ECSCR DGAT2 GPR160 AHSP SLC2A3 IGFBP2 PCSK7 TSPAN32 MKI67 MNDA FUZ BLM KCNE3 NAMPT HPGD IL16 SEMA4C TAGLN2 CSF1R CSF2RB SLC2A6 ARHGAP11A HSPB6 MGP CHRDL1 BLVRB MEOX1 AIF1 HBA1 CD3D CENPN THBD ACSL1 PIGN PAMR1 SAPCD2 SIX4 NLRC4 GPSM2 ALDH1A2 AQP7 TNFRSF1B MYH11 IL1RN SOX17 HLA-DOB KIFC1 MS4A4A MRC2 MYL9 FCER1A SEC11C CEACAM8 ARPC1B HLA-E THBS3 TNF HHIP HRH2 NOP16 CD4 ITGA7 IL3RA TSPAN33 RGS2 RASSF2 VWF PILRA PDE2A H3-3B IRF7 TGFBR2 PLVAP MT-ND2 LY9 C2CD4B SEC24D RHOB EEF1A1 FCGR1A TYMP KLF4 CA4 CLDN11 PLXNA2 SPP1 ASF1B RAD51AP1 ITGB2 CTSS PTX3 PTH NFE2 GZMA TMEM88 FBLN1 ENG HP GFI1B TRAF1 BIRC5 AGAP3 GCM2 RRAD ICAM4 TMCC2 GBP1 RANBP1 TGFBR3 BUB1B CDA CHMP4A AREG ALDH1L1 WDFY4 IGLL5 CFP PCLAF PRDM2 SERPINB1 RNASE2 EVA1C CAVIN2 TG CTLA4 PROS1 TMEM170B TGM2 HYAL2 PLEK H1-0 FPR2 RPS27A SERF2 IL1A SPAG5 RXRG RHOJ CEP295 SH2B3 FCGR2B ADAMTS1 ACE ERG SCIMP SLC22A4 ABCA1 RPS14 AQP3 KYNU CLU SERPINE2 C17orf67 CX3CR1 IFIT2 C1QA CD177 PHF19 PDGFRA PCDH17 KIAA0753 ASPN COXFA4L2 LRRN1 SKAP2 H4C3 GYPA ARL5B TSPAN1 DIPK2B COL12A1 TNFAIP2 FRZB STMN1 GCA SAMHD1 S100P PLA2G2A TUBB GATA1 OSMR MS4A1 PTCRA GBP2 CD300E SOX7 HLA-DRA TCN1 GZMH IGFBP6 PLP1 FABP4 RASGRP4 CENPE CCDC3 CTC1 MCM4 MYBL2 HLA-DQA2 DEFA4 CD52 PPP1R14A ARG1 SLC40A1 KIF18B TLL1 APOC1 DNASE1L3 DOC2B ADGRL4 CD109 PRC1 DEFA3 CRYAB RGS10 B2M MAP3K7CL COL18A1 RPS29 PLIN2 KPNA2 HLA-DMA IGSF6 PRTN3 IFI44L P2RY13 NOTCH3 CCL2 DLK1 FCGR2A MZB1 CMTM2 AOC3 CD247 RGS5 GPR171 CRISPLD2 FRY CKAP2L LAT2 ESPN IGFBP5 BCL2A1 HEMGN HLA-DRB5 FCGR3A SH2D2A OLFML2B ANXA1 NALF1 IFITM1 GGH TYROBP GAP43 MMP9 LTA TLR10 ESAM CXCL1 IGLL1 EBF2 TNFAIP6 RPL21 DUSP4 TSPO2 CFH CRYBG3 SPOCK3 GEM RCAN1 TBXAS1 CYB5D2 CD79A MCTP1 TMEM255B RPL10 SERPINB10 LYN H3C10 CST7 CCNB1 FTL C1QTNF1 FOXM1 MCEMP1 HAVCR2 HLA-F ADAM15 DOCK2 CREB3L1 TMEM176B CYTIP KIF2C CTHRC1 FLT1 RHOH GYPE MPRIP CALML6 DDI2 CAMP COL4A2 KIF20A MCM5 IL23A IL4R CUX1 TSPAN8 AHSA1 TRIB3 GSTP1 LPAR5 SYNPO LRRC32 CLEC4A PRSS57 JAML SLC25A5 SLC1A5 KDR RHCE SAMSN1 OLFML3 LZTR1 HCST SFRP2 MEST CD8A TRAF3IP3 LILRB2 EGFL7 RPL15 GPR65 GJA4 IER3 CD38 SPOCK1 MS4A7 IL6ST CYYR1 ADAM33 HMOX1 ADIPOQ SRPX FYB1 ISG15 RGS18 LGALS2 CD200R1 LYVE1 ADAMTSL3 MMP19 PTPN7 VSTM1 FSTL1 GYPB OSR1 UBE2C CD300A GPR146 C1QTNF3 EDN1 IRF4 SLC4A1 ROBO4 CLEC14A ARL4C CALCRL SDS ZXDC TNFRSF4 IL10 TAGLN CD86 IRAG1 OLFML1 ADISSP CTSL GIMAP6 MRAP MX1 BICRAL PDGFB LCP1 IL6 PECAM1 ICAM2 CXCL10 NQO1 SPARCL1 LILRA4 GPR183 SLAMF7 IL2RG MXD1 COL6A1 HCK EMP1 PTN CXCL2 ARHGEF6 NPPC DUSP2 NLRP3 HAMP SH3BGRL3 VPREB3 SIRPB1 MMRN2 KNSTRN SPOCK2 SELENOP FGF7 TM4SF1 CD74 FCN1 UGCG IFI27 SMAD1 S100A4 CCN2 CEACAM6 PLD4 TIMP2 RPL31 CPA3 NKG7 CCL20 THRSP GNAI2 RPS18 IFIT3 STC1 ADCY7 KCTD12 CD300LG RHAG CCDC74A DEPDC1 CXCL3 ADGRF5 ORC6 MTHFD2 GMNN KIAA0513 TCEAL7 ALOX5AP FBLN5 GBP4 TNC HLA-DPB1 HMBS GDF10 C1orf162 ABCC8 ALKAL2 SLPI DOCK6 HMGB2 ENPP2 MLXIPL LAIR1 SERPING1 ETS2 NCOR2 SERPINE1 KLF1 OLR1 CD55 FADS1 AZU1 LILRA2 PAPPA EZH2 MT2A CITED1 COX19 ELN HIC1 HMGA1 PTMA NFKBIA MFAP4 MFAP5 DKK3 EGLN3 PLAC9 BCL6B FCN3 BORA CORO1A WWTR1 FPR3 ANXA3 SERPINB2 TUBA1B PLCXD1 TMSB10 STING1 A2M RAN HCLS1 SLC6A6 JCHAIN POLR1F CDKN1A C1S CTSK EHD4 GYPC PSMA5 ARSB SFRP1 CXCL12 SLC26A4 CYBB LIMD2 PRDM8 PCOLCE CD1C COL4A1 CD83 RNF168 LILRB3 NOTCH1 SEMA3C VMO1 MS4A6A RGS19 ZDHHC19 RIPOR2 ITGB4 LAMB1 IL7R MT1H TNFRSF11B IFITM2 CD209 TEC RGL4 LRATD1 NPNT MSC TFPI COL1A1 SMOC2 FAM13C CREB5 MMP2 SMC4 LGALS12 DEPP1 IDH2 BASP1 HCAR3 PLAU DIO2 DAB2 HLA-B UNC5B COL5A2 NCF2 GMFG PHLDA1 FRMD4A QPCT BATF SPHK1 S100A9 COL15A1 TNFRSF10D SYTL2 EDNRB ROPN1L TSPAN7 SERPINF1 RAB11FIP5 FN1 TCIM ZWINT CREM ZYX COL6A3 CRTAM LYZ CENPW PRCP MT1E WARS1 EPB41L2 DYNLT5 APOE RPS27 CTSW IGFBP7 ICAM1 HBA2 IGFBP3 LOX SCIN IDO1 ADAMTS18 PLK1 SLAMF8 SOX18 RNASE3 SHE RUBCNL EPAS1 ISLR FGFR2 SELL SLC26A7 ALPL PLAT DLL4 HBM IFITM3 GJA5 PLCG2 STXBP5 COL26A1 FBLN2 ASGR2 DUSP1 ELK3 IRF1 CNRIP1 JAG1 RAC2 CENPU CLEC4E RETN RRM2 CCL4 HMMR HLA-DQB1 DLL1 ADH1B LST1 SSX1 MT-CO1 RIGI S100A11 SLC11A1 PTPRB ADAM8 AOAH CTSB IL2RB H2AZ2 FBLIM1 CA3 CCDC80 CD68 TMEM176A CKS2 GLT8D2 TPPP3 FGL2 BHLHE41 S100A8 EYA1 NTF3 COTL1 POSTN AKAP12 PSRC1 NR4A3 LTF SGK1 TUBB2B GAS7 C4orf46 FCER1G SNAI1 LTB IL1R2 SPC25 OAS3 TREM2 MMP8 CSF2RA TMEM106A CD79B GPR84 CD36 PLPP1 STOM B4GALNT4

Column: CTM2-13-e1310-s003.xlsx-Testis-gene
Caption: Supporting Information  Click here for additional data file
Genes (1008): STAR POU3F3 CDK1 ERLN ADIRF HELLS RHOBTB2 PFN1 CDH12 CLDN4 MMRN1 CCNA2 TGM2 PAGE4 NNAT UCP2 AHNAK2 TAGAP CENPF FSTL3 CCDC146 MT2A NTS ACAT2 PLA1A PRDM1 SLC7A5 NUSAP1 S100A6 CKLF SPP1 LYPD1 RPS18 TMEM176B RNASET2 RAC2 IGSF6 MT-CO2 RPS13 RRM2 CENPA EMX2 RFLNB RPL34 ADGRF5 MGARP PRPS2 LRRC32 MAOB POLE IL1B ST8SIA4 FAM216B TROAP PPP1R14B DPEP1 RPS29 HLA-DRB1 GPX1 IDI1 BATF3 SELPLG BUB1 BBS2 CILP PCLAF PCDH12 RAMP3 RASD1 RPS23 RASGRP3 SLCO2A1 CD48 CD163L1 RIIAD1 COL3A1 TIE1 MXD3 ABHD12 ARL6IP1 SPAG6 NXF3 MMP7 ITGA9 ROPN1L GNG7 TAB3 MMRN2 ERG NANOG KIF12 RPS19 KIF22 FGL2 COL1A2 VEGFA CFAP210 AQP1 CHPF NFKBIZ AAMDC LUM CFAP52 PRKDC MAD2L1 B4GALNT4 HLA-DPB1 PABIR3 CAPS GJA1 ACYP1 MYH11 MBNL3 LNX2 CFAP90 PHF24 CCL14 RPS6 RGS16 LY6H PCDH1 SERPINI1 DSC3 S100A9 PSTPIP1 LYVE1 MYLK TYMP CKAP2 FRZB TCIM GREB1 DAZL CCL21 HLA-DRA ORC6 DHCR7 HCST TAGLN TSACC CXCL8 HCK LTBP4 CST3 FPR1 BIRC5 CTSB CYB5A CDH11 MCAM HLTF SOD2 TPM1 CDH1 FCGR3A NET1 RPL21 SCGB2A1 COXFA4L2 RPL23A TSPAN12 AURKB CLDN2 UBE2F CENPK COLEC11 RPL5 CLEC10A KRTCAP3 NFKBIB CDH22 NUDT4 TRIM56 ADM2 TENT5C LCP1 SYTL4 ERMP1 AGR3 DIPK2B PTPN4 FUT9 PTPRE SPARC RRP12 POSTN ATP2B4 FCER1A GRAMD1B ZC2HC1C ZNF337 GATA6 RPS11 DDX25 EPHX1 KRT19 GPIHBP1 RUVBL1 BASP1 MT3 TMSB4X CREM HLA-E PCDH17 RPS27 ACTG2 CLDN7 RNASE2 ARMC3 TJP1 COL15A1 EPOR MFSD2A TMEM132C A2M TRMT2B GPAA1 EGR3 ZHX3 CLEC7A VWF TAF3 SH3BGRL3 RPL37A ST6GALNAC1 HHIP RPS3A TPX2 CD74 TMEM100 PECAM1 MND1 SUSD1 CSTA FN1 SETD5 TRIM47 S100B H1-2 H2AZ1 DCDC2 RPL9 RPL37 CALCRL RABIF PLIN2 GPR37 LGALS9 HLA-C SLC16A3 HLA-B GLRX TREM2 RBP7 UPK3B MAMLD1 MSLN PIK3R3 ST6GAL1 SCRG1 DUSP1 TOM1L1 TSPO2 BIN2 MED25 TNFSF10 SERPINA5 GJD3 CD200R1 CD9 RSPO3 SMPDL3B AHNAK PROK1 CENPW DHRS9 APOC1 RPL36 GJA4 LY96 IRF5 LARP1 ATP1B3 CCL22 KIAA1210 KIF11 ARID3B SLC37A4 TACC3 PPP1R3D CTSZ TCL1A RPL30 TK1 SAMHD1 CAV1 NME5 CYBB CD83 RARRES1 PIP5K1B FTH1 COTL1 SDE2 TNFSF13B RPS15 NPY TSPAN18 SACK1D MECOM C3 KCNV2 SOX15 GAGE2A FCN1 C7 SLC18A2 MT-CYB FAM171A1 HRH2 CITED1 SLC44A1 NKG7 DSP CFLAR CLDN11 RAMP2 DPYSL3 PCP4 SAMD13 TMEM123 VAMP8 CFAP126 RMND1 HMGCS1 LAMB3 FSTL1 SLC16A4 LCN8 CKS2 RPLP1 TUBA4A CCL4L2 ELK3 HBA1 CDH16 AQP2 TGFBR2 TM7SF2 TSPAN4 HLA-DRB5 DYNLRB2 CTSS NFKBIA APLNR HMGB2 FDPS CDKN1A TNFAIP8 SOX18 CX3CR1 TYROBP PPHLN1 LMNB1 ACTA2 PLAUR GPM6A CTSH NPY2R CPM GSTA2 PTPRC CST7 STXBP3 AMIGO2 MMP15 THY1 SKA3 CD34 SPON2 CYTIP IFITM1 KRT18 ZBTB1 ALAS2 EEF1A1 TEKT1 SMIM24 SOX7 RPS14 CAV2 LAPTM5 SGO1 LTBP2 UBE2T PTAFR CCL2 RPL13 G0S2 HMGN2 MGP ELN MICAL2 RGS1 CORO1A IGFBP7 CLDN10 H2AX FAM47E COL8A2 GIMAP7 CKS1B HMGA1 SCD ERICH2 NUF2 GAS2L3 DLC1 SOX17 CCL5 CFAP300 DRC2 MT1E MT-ND4 OARD1 SNRPG BEX5 PDPN ADGRG1 TTL ITLN1 C1QB HMGCR PTTG1 ERP29 RIMS3 HMMR GZMA CDH23 HSPG2 ENKUR RPL31 G6PD GMFG ID1 EPCAM LAIR1 RPS3 CHPF2 PDZK1IP1 MT-CO3 COL2A1 SCARB1 LHX9 PLXNA2 NMU RAMP1 MRC1 CCL3L3 EMCN HOXB7 CSF1R HMGCS2 RGCC MGLL FANCD2 EHD4 PROCR PANX2 FOXO4 TTF2 SHE SPINK2 CPVL UBE2C PODXL LGALSL SBSPON MEDAG ABRACL SPIRE1 BRI3BP NUDT11 SELL MPC2 CYTH4 FAM111A NIBAN2 SNCG GPKOW RTL9 CD24 HPGDS BCL2A1 IRS1 PCDHGA12 ATAD2 TXN DEPP1 S100A4 S100P MSMO1 FOXM1 SFRP1 RPL23 SOX9 XAF1 STK24 TCEAL6 NOL9 FBRSL1 GATM OLFM1 DIRAS3 TXN2 ALAS1 ANXA2 DPPA4 TNNI3 DPPA3 FBLN2 HOXD1 CNRIP1 JAML PIERCE2 ETS2 CD52 ASPNAT CMTR1 MROH8 JRK LAT2 STOML3 APOD PTRH1 PIK3AP1 PLAC8 SULT1A1 HNRNPA1 PLP1 PLVAP HSD17B6 HLA-DMA RPL39 EGFL7 LPAR6 LDLR NRCAM POU2F2 HMGB3 ECSCR PYY PRND CD14 MSR1 TTI2 CYP17A1 ROBO4 VEGFC MCM2 IL4I1 HUS1 CD93 PPIF MT-ND3 KIF21A DOP1B TPPP3 STAB1 NPR3 ITM2A GJC2 NCAM1 ABCA2 S1PR3 ARL15 ARHGEF39 DHCR24 GSDME CLDN5 JAG1 GPC1 FATE1 HIGD1B S100A11 HBA2 CEP55 ANXA3 TM4SF1 HBEGF ABHD3 TRIML2 PIMREG PTPN2 HEMK1 CALB2 ARPC1B INKA1 INHBA CCNB1 HSPA6 SMOC1 OLFML2B REEP6 CORO2A KLRB1 RCBTB1 WFDC1 DPPA2 PSTPIP2 CEBPA PLK1 LSP1 ADGRV1 SPOCK2 ESR2 IGFBP6 DCAF13 GIPC2 PTGDS CYB5R4 ILDR2 MT-ND2 TMEM37 KIAA1671 RBP1 RPL13A EVI2A PI15 SMC4 TIMELESS GYPB ADAP2 MYCT1 TMEM106A UBE2S SULF1 ALPL CLDN3 EYA2 SDC4 ETV4 HSD17B3 TIMP3 RETN SPRY1 SLC40A1 CAPN6 CRIP2 HLA-DPA1 GNG11 SCGB3A2 TUBA1C TRIM50 TSTD1 ENTPD6 KNL1 GPR34 IGSF3 MMD2 NDUFAB1 CTBP2 ACSL4 S100A12 H3-3B CYP11A1 PLPP3 CLEC4A HTR2B ASPN EDN1 ACKR1 PKP4 MTSS1 TFF3 HLA-DQA1 INPP5D FANCI SELENOM PSME4 MMP28 CPXM1 MGST1 PKDCC LST1 PLBD1 NTNG2 PLXNC1 RAN PLAU MGAM DYNLT2B MRAS KPNA2 CLEC4M DEPDC1 ATP1B1 CD69 PRSS23 MS4A4A NR4A2 SCUBE1 DLK1 KHDC3L GAS7 IFI27 TGFBI CXCL3 KRT81 SPA17 KRT8 REEP1 RIMS4 TGFB1I1 TSPO TEK TM4SF18 MT-ND1 QRFPR FDX1 SERPINA1 FRS2 ESAM ECM1 EDNRA TOP2A RALGDS APOE CDH5 S100A13 POU5F1 CAVIN1 SCD5 FAM81B ID2 TTYH1 RPS15A NAPSA TRPC5OS FAM162B ADM DAB2 RGS10 RGL4 C1orf54 TTK NPNT RPL35A S100A16 ABCC6 FCER1G KIF14 GGT5 TUBB4B HSPB6 IFI16 MAP3K7CL DPPA5 SFRP2 CIMAP3 DUSP11 KIF15 JUP LRRFIP1 OLFML3 SULT1E1 SAT1 IL1RN MS4A3 RPS25 ASPM GBP2 DLGAP5 PDE5A IL33 RPL15 IGFBP3 B3GALT2 RPS16 ENG FTL ELOVL3 EMP1 SHROOM3 CELF2 VCAM1 DAPK3 SPAG11B ZNF536 FCGR2A ZWINT FRMPD1 GLA MOV10 HTRA1 TAC3 CIMAP1B CCNB2 ZFP42 EVI2B PRCP CCDC137 GPC3 CD163 S100A8 TENM4 MT1F HMGN5 MORN5 NEK6 TPT1 SLCO2B1 HLA-DQA2 HCLS1 SNTN PLAT IPO11 KCNS3 NAGPA MT-CO1 LHX1 MPEG1 GMNN SEMA7A ALOX5AP AMH C21orf58 SLC16A9 SPARCL1 HBB LIMD2 MKNK1 ATP23 CLU CTSV RPL7 KIF13B RPL11 CKB CTHRC1 ARHGDIB RPL10 VSIG4 ADGRL4 IGFBP5 RPS6KC1 PLEK DGCR8 COL6A3 SMCHD1 KIF20A ADGRG2 CCNE2 CFAP95 INHBB HLA-F STC1 MATN2 PROSER1 RACGAP1 MBOAT7 CFAP276 LEFTY1 PDGFC FOXC1 LRP1 PLCB2 F13A1 CSF3R ID3 TPM2 BRICD5 EGR4 S1PR1 MYO6 PTGES MAP7D2 ADAM12 SPAG11A ATP1A2 CATSPERE IGFBP2 CIMIP1 ITGB2 DEPDC7 SCRIB IRF8 HBG2 RPS6KA2 TP53I11 CFH ITPR1 MPO TCF21 KCNA5 ASTN1 PSMD11 ERBB3 RPL27A DEPDC1B KDR IFT25 C6orf141 NKX3-1 TMX4 FOS ESM1 ACSM3 TMEM229B PGK1 TACSTD2 PLTP FRY TDRP AIF1 SPRR2F CNN1 CDH2 MT-ATP6 SRGN RSPH1 GPR183 UTF1 GIMAP4 CD36 CAPSL GSTA1 RPLP0 CCM2L WIPF3 CFAP144 PTN FOLR2 CHGB FYB1 MMD CD7 CENPH COL1A1 NODAL SLC66A3 PGF FABP3 ADRA2A MIMS2 APOOL BOD1 GINS1 HS3ST1 AOC3 TMSB10 PLK4 PYGL ACKR3 PODXL2 HOATZ B2M EBP BCL6B KLF2 SEC63 AHSP GRB2 KIF9 IER3 ZNF175 CXCL14 TGFBR1 FBLN5 PRNP CXCR4 INSL3 ANLN RGS5 DRC3 RPS27A CCN2 LYST ANGPT2 CXCL2 LGALS2 ARL8B DOCK4 RPL32 KLHL5 LOXL2 C1QC FCGR1A RPS8 CD53 INHA AFAP1L1 PPM1N RPLP2 GPRC5B CD1C CCL4 LUZP4 PGRMC1 MCM10 TYMS CSRP2 PCSK1N SCARA5 KLK11 SELE HLA-DQB1 RHOU
